Paper: PMC7207007
Source: Rummagene, which extracts columns of genes from supplementary tables. Genes are given as human symbols even where the study used another organism, and not in the table's order.

Column: v1.xml-Table_3-Gene
Genes (9): CYP2C19 CYP2D6 CYP3A5 DPYD G6PD HLA-B SLCO1B1 TPMT UGT1A1
